Paper: PMC7728249 (part 2 of 4)
Source: Rummagene, which extracts columns of genes from supplementary tables. Genes are given as human symbols even where the study used another organism, and not in the table's order.

Column: pbio.3000970.s001.xlsx-F_G-Unnamed_16; pbio.3000970.s036.xlsx-viORFs-Symbol
Caption: We found that these datasets share several common pathways and ontology terms (Fig 2A; **S1 Data**)  Fig 2 data.(XLSX)  Click here for additional data file
Genes (565): ACACA, ACAD11, ACAP2, ACLY, ACOT8, ACP1, ACTA2, ACTBL2, ACTG2, ADAR, AHCY, AIFM1, ALDOA, ALYREF, ANP32A, ANP32B, ANXA1, ATAD3A, ATP1A1, ATP1A3, ATP5F1A, ATP5F1B, ATP5F1C, ATP6AP1, ATP6AP2, ATXN2L, BAG2, BASP1, BAZ1B, BEND4, BIN1, BLOC1S1, BORCS5, BORCS7, C10orf90, CALM1, CALML5, CALR, CAPN15, CASP8, CBX3, CCAR2, CCT2, CCT3, CCT4, CCT5, CCT6A, CCT7, CCT8, CDC37, CEP55, CFL1, CGGBP1, CHUK, CKB, CLPX, CLTC, COBLL1, COPB1, CPSF1, CPSF6, CREBBP, CSNK2A1, CSNK2B, CTBP1, CTBP2, CTSG, CUL3, CUL4A, CUL7, CUL9, CYB5R4, DARS2, DDA1, DDB1, DDX17, DDX19A, DDX19B, DDX21, DDX28, DDX39B, DDX3X, DDX3Y, DDX4, DDX5, DDX6, DECR1, DEFA1, DEFA3, DEFA4, DHX15, DHX30, DHX9, DLG5, DMBT1, DNAJA1, DNAJA2, DNAJA3, DNAJB11, DSP, DYNC2H1, DYNLL1, DYNLL2, EDC4, EEF1A1, EEF1A2, EEF2, EIF2B1, EIF2B2, EIF2B3, EIF2B4, EIF2B5, EIF2S3, EIF4H, EIF5A, EIF5A2, EIF5AL1, EIPR1, ELANE, ELAVL1, ELOB, ELOC, ENO1, ENO2, ENO3, ENY2, EP300, ERH, FASN, FAU, FBL, FBXO3, FBXW11, FKBP8, FLNB, FUS, GAPDH, GART, GDI2, GNB1, GNB2, GNB3, GNB4, GOLGA2, GRPEL1, GTF2B, GTF2I, H1-1, H1-10, H1-6, H2AC11, H2AC12, H2AC14, H2AC18, H2AC20, H2AC25, H2AC4, H2AC6, H2AC7, H2AJ, H2BC1, H2BC11, H2BC12, H2BC12L, H2BC13, H2BC14, H2BC15, H2BC17, H2BC18, H2BC21, H2BC26, H2BC3, H2BC4, H2BC5, H2BC9, H3-3A, H3-4, H3-5, H3C1, H3C15, H4C1, HADHB, HAX1, HBD, HDAC1, HDAC2, HNRNPA0, HNRNPA1, HNRNPA1L2, HNRNPA2B1, HNRNPA3, HNRNPAB, HNRNPC, HNRNPD, HNRNPDL, HNRNPF, HNRNPH1, HNRNPH2, HNRNPH3, HNRNPK, HNRNPL, HNRNPR, HNRNPU, HNRNPUL1, HPF1, HRNR, HSD17B10, HSP90AA1, HSP90AB1, HSP90B1, HSPA1L, HSPA2, HSPA4, HSPA4L, HSPA5, HSPA6, HSPD1, HSPE1, HSPH1, HYOU1, IFIH1, IGF2BP1, IGF2BP2, IGF2BP3, IGL, IKBKB, IKBKG, ILF2, ILF3, IRF3, IRS4, ISYNA1, JUP, KCTD9, KDM1A, KEAP1, KHDRBS1, KHNYN, KHSRP, KIF3C, KIF5B, KLHL7, KNDC1, KPNA1, KPNA3, KPNA4, KPNA5, KPNA6, KPNB1, LARP1, LDHA, LDHB, LEMD2, LENG8, LGALS3BP, LTF, LYZ, MACC1, MAD1L1, MAN1B1, MAP4K4, MARCKS, MATR3, MCCC1, MCCC2, MCM2, MDH2, MIB2, MIF, MOB1A, MOB1B, MOV10, MPO, MRPL12, MRPS27, MTA1, MTA2, MVB12A, MVB12B, MYBBP1A, MYH10, MYH14, MYH9, MYL6, MYL6B, MYO1C, MYO5A, MYO5C, MYO9A, NAP1L1, NAP1L4, NBPF8, NEFH, NHS, NISCH, NKRF, NME4, NPM1, NUCLEOLIN, NUDT21, NUP153, NUP98, NYNRIN, OCIAD2, OCRL, PABPC1, PABPC4, PABPN1, PAICS, PCBP1, PCBP2, PCBP3, PCCA, PCCB, PCID2, PCMT1, PFKP, PFN1, PGAM1, PGAM2, PGAM4, PGAM5, PGK1, PHB2, PHLDB2, PHLDB3, PIK3CA, PIK3CB, PIK3R1, PIK3R2, PIK3R3, PIP, PLP2, POLD1, POLDIP2, POLR2A, POLR2B, POM121, POM121C, POTEE, POTEF, POTEI, POTEJ, PPAN, PPIA, PPP1CA, PPP1CB, PPP1CC, PPP2CA, PPP2R1A, PPP2R2A, PPP2R5A, PPP2R5C, PPP2R5D, PPP2R5E, PRDX1, PRDX2, PRDX3, PRDX4, PRDX6, PRKCSH, PRKRA, PRTN3, PSIP1, PSMD12, PSPC1, PTBP1, PTMA, RAB10, RACK1, RAE1, RALY, RBBP4, RBBP7, RBM14, RBMX, RILPL1, ROCK2, RPL10A, RPL11, RPL12, RPL13A, RPL14, RPL15, RPL17, RPL18, RPL18A, RPL19, RPL21, RPL22, RPL23, RPL23A, RPL24, RPL26, RPL26L1, RPL27, RPL27A, RPL28, RPL3, RPL30, RPL31, RPL32, RPL34, RPL35, RPL35A, RPL36, RPL36A, RPL36AL, RPL37A, RPL38, RPL4, RPL5, RPL6, RPL7, RPL7A, RPL8, RPL9, RPLP0, RPLP1, RPS10, RPS11, RPS12, RPS13, RPS15A, RPS16, RPS17, RPS18, RPS19, RPS2, RPS20, RPS21, RPS23, RPS24, RPS26, RPS27, RPS27L, RPS3, RPS3A, RPS4X, RPS5, RPS6, RPS7, RPS8, RPS9, RPSA, RTCB, RTRAF, RUVBL1, RUVBL2, S100A7, SARNP, SEC24C, SEC31A, SERBP1, SERPINA12, SF3B2, SF3B3, SFPQ, SLC25A1, SLC25A3, SLC25A31, SLC25A4, SLC25A5, SLC25A6, SMARCA4, SMARCC2, SMARCE1, SMYD3, SNRPA, SNRPD3, SNRPF, SPAG17, SPATA7, SPIRE1, SPOP, SPRR1A, SPRR1B, SPRR2A, SPRR2B, SPRR2D, SPRR2E, SPRR2G, SPTBN1, SPTBN2, SRP9, SRSF4, SRSF5, SRSF6, SSB, STAT1, STAT2, STAU1, STMN1, STUB1, SUMO2, SYNCRIP, SYNE1, TAF15, TCP1, TFG, TIMM50, TMEM109, TP53, TPI1, TRAF6, TRIM21, TRIM28, TRIM56, TSG101, TSGA10, TSLIG3B, TUBA1A, TUBA1C, TUBA3C, TUBA3E, TUBA4A, TUBB, TUBB2A, TUBB2B, TUBB3, TUBB4B, TUBB6, TUBB8, TUBB8B, TUFM, TXN, UBR5, UNG, UPF1, USP19, USP24, USP54, USP7, USP9X, VAPA, VAPB, VAT1, VCP, VMA21, VPS26B, VPS28, VPS35, VPS37B, VPS51, VPS52, VPS53, VPS54, WDR6, WNK1, WNK2, WNK3, WRNIP1, XPO5, XRN2, YBX1, YBX3, YWHAB, YWHAE, YWHAG, YWHAQ, YWHAZ, ZMYND11, ZNF346, ZNF516, ZSWIM8

Column: pbio.3000970.s001.xlsx-F_G-Unnamed_21; pbio.3000970.s036.xlsx-Co-IP_LCMS-Symbol
Caption: We found that these datasets share several common pathways and ontology terms (Fig 2A; **S1 Data**)  Fig 2 data.(XLSX)  Click here for additional data file
Genes (1292): AARS1, AASDHPPT, ABCD3, ABCE1, ABCF1, ABCF2, ABHD12, ABR, ACADM, ACAP2, ACIN1, ACLY, ACOT9, ACSL3, ACTA1, ACTB, ACTC1, ACTG1, ACTN1, ACTN4, ACTR1A, ADNP, ADRM1, ADSL, AFF4, AFG3L2, AGK, AHCY, AHNAK, AHNAK2, AHSA1, AIFM1, AIMP1, AIMP2, AKAP11, AKAP12, AKAP8, AKAP8L, ALB, ALDH3A2, ALDOA, ALYREF, AMD1, ANGEL1, ANK2, ANKFY1, ANKRD28, ANP32B, ANXA1, ANXA2, ANXA5, ANXA6, AP2A2, AP2B1, AP2M1, AP2S1, API5, APMAP, ARCN1, ARF1, ARF4, ARF5, ARFGEF1, ARFGEF2, ARHGEF10, ARHGEF10L, ARHGEF19, ARHGEF2, ARHGEF28, ARL1, ARL8B, ARMC6, ARMCX3, ARPC4, ASAP1, ASS1, ATAD1, ATAD3A, ATG101, ATP1A1, ATP1A2, ATP2A2, ATP5F1A, ATP5F1B, ATP5F1C, ATP5MG, ATP5MK, ATP5PO, ATP6V1H, ATRN, ATXN10, ATXN2, ATXN2L, BAG2, BAG3, BAG5, BAG6, BANF1, BASP1, BCAP31, BCAS2, BCLAF1, BDH1, BIRC6, BMS1, BPIFB1, BRAT1, BRD8, BSG, BTAF1, BTF3, BUB3, BYSL, BZW1, BZW2, C1QBP, C1orf52, C3orf62, CAD, CALD1, CALM2, CALML5, CALR, CALU, CAND1, CANX, CAP1, CAPN7, CAPNS1, CAPRIN1, CAPZA1, CAPZB, CASC3, CAST, CAV1, CAVIN1, CBLL1, CBR1, CBX3, CCAR2, CCDC178, CCDC25, CCDC42, CCDC47, CCDC88A, CCDC88C, CCN1, CCT2, CCT3, CCT4, CCT5, CCT6A, CCT7, CCT8, CDC123, CDC37, CDC42, CDC5L, CDIPT, CDK1, CDK13, CDK2AP1, CERCAM, CERS6, CFAP20, CFL1, CHCHD3, CHD3, CHD4, CHD5, CHERP, CHTOP, CIAO1, CIP2A, CIRBP, CKAP4, CKAP5, CLIC4, CLIP1, CLIP4, CLNS1A, CLPB, CLPTM1, CLTA, CLTC, CLUH, CNIH4, CNN3, CNOT1, COA3, COLGALT1, COMTD1, COPA, COPB1, COPB2, COPG1, COPS2, COPS3, COPS4, COPS5, COPS6, COPS7A, COPS7B, COPS8, COQ8B, CPSF6, CPSF7, CPVL, CRAMP1, CRIM1, CRYAB, CS, CSDE1, CSE1L, CSRP1, CTBP1, CTNNA1, CTNNAL1, CTNNB1, CTPS1, CTSD, CTTN, CUL4A, CYC1, CYFIP1, DAP3, DARS1, DBN1, DCD, DCTN1, DCTPP1, DCUN1D4, DCUN1D5, DDB1, DDOST, DDX1, DDX17, DDX20, DDX21, DDX23, DDX24, DDX39B, DDX3X, DDX3Y, DDX46, DDX47, DDX5, DDX55, DDX6, DEK, DHCR7, DHX15, DHX30, DHX36, DHX37, DHX38, DHX8, DHX9, DIMT1, DNAAF5, DNAJA1, DNAJA2, DNAJA3, DNAJB11, DNAJB12, DNAJB2, DNAJB6, DNAJC10, DNAJC11, DNAJC7, DNAJC9, DNM1L, DNMT1, DOCK7, DPM1, DPM3, DPY30, DRC7, DRG1, DSTN, DYNC1H1, DYNC2I1, DYNLL1, DYRK1A, E2F7, ECD, ECPAS, EEF1A1, EEF1A2, EEF1B2, EEF1D, EEF1E1, EEF1G, EEF2, EFCAB7, EFHD2, EFTUD2, EGFR, EHD2, EID1, EIF2AK2, EIF2B1, EIF2B2, EIF2B3, EIF2B4, EIF2B5, EIF2S1, EIF2S2, EIF2S3, EIF3A, EIF3B, EIF3C, EIF3D, EIF3E, EIF3F, EIF3G, EIF3H, EIF3I, EIF3K, EIF3L, EIF3M, EIF4A1, EIF4A3, EIF4B, EIF4E, EIF4G1, EIF4G3, EIF5, EIF5A, EIF5B, EIF6, ELAVL1, ELOA, ELOB, EMD, ENO1, EPHA2, EPPK1, EPRS1, ERCC6, ERH, ERLIN2, ESYT1, ESYT2, ETF1, ETFA, EXD2, EXOC1, EZR, FABP5, FAF2, FAM114A2, FAM120A, FAM76B, FANCA, FARP1, FARSB, FASN, FASTKD2, FASTKD4, FASTKD5, FAU, FBF1, FBL, FDPS, FER1L6, FIS1, FKBP10, FLG, FLII, FLNA, FLNB, FLNC, FMR1, FRG1, FRYL, FUS, FXR1, FXR2, G3BP1, G3BP2, GANAB, GAPDH, GARS1, GART, GATAD2A, GBF1, GBP6, GCN1, GDI1, GDI2, GEMIN4, GEMIN5, GFPT1, GFPT2, GGA3, GID8, GIMAP1, GJB2, GLYR1, GMEB1, GNAI2, GNB3, GNB4, GNG5, GOLGA4, GOLPH3, GPI, GPN3, GPRASP2, GPS1, GPX8, GRIN2A, GRPEL1, GRSF1, GRWD1, GSPT2, GTF3C4, GTF3C5, GTPBP4, H1-0, H1-1, H1-10, H1-2, H1-3, H1-4, H1-5, H2AC13, H2AC18, H2AZ1, H2BC13, H2BC21, H2BC8, H3-3A, H4C1, HACD3, HADHA, HADHB, HAT1, HBA2, HBB, HDLBP, HEATR3, HECTD1, HELLS, HEXIM1, HK1, HK2, HKDC1, HLA-B, HLTF, HM13, HMGA1, HMGB1, HMGN2, HNRNPA0, HNRNPA1, HNRNPA2B1, HNRNPA3, HNRNPAB, HNRNPC, HNRNPD, HNRNPDL, HNRNPF, HNRNPH1, HNRNPH2, HNRNPH3, HNRNPK, HNRNPL, HNRNPM, HNRNPR, HNRNPU, HNRNPUL1, HNRNPUL2, HPCAL1, HRNR, HSBP1, HSD17B10, HSD17B11, HSP90AA1, HSP90AB1, HSP90B1, HSPA1B, HSPA1L, HSPA2, HSPA4, HSPA4L, HSPA5, HSPA8, HSPA9, HSPB1, HSPB8, HSPBP1, HSPD1, HSPE1, HSPH1, HUWE1, IARS1, ICMT, IDH3A, IGF2BP2, ILF2, ILF3, IMMT, IMPA2, IMPDH2, INF2, INIP, INPP5K, INTS2, INTS3, IPO11, IPO4, IPO5, IPO7, IPO9, IQCB1, ITGA3, ITGB1, ITM2B, IVNS1ABP, JAK1, JUP, KARS1, KCMF1, KCTD17, KCTD2, KCTD5, KDELR2, KHDRBS1, KHSRP, KIF11, KIF1C, KNTC1, KPNA1, KPNA2, KPNA3, KPNA4, KPNA6, KPNB1, KPRP, KRT1, KRT10, KRT14, KRT18, KRT19, KRT2, KRT5, KRT6B, KRT7, KRT73, KRT8, KRT9, LACTB, LANCL2, LAP3, LARP1, LARP4, LARP4B, LARP7, LARS1, LASP1, LBR, LDHB, LEKR1, LGALS1, LGALS12, LGALS3, LGALS3BP, LMNA, LMNB1, LONP1, LPCAT1, LRP1, LRPPRC, LRRC59, LRRFIP2, LTN1, LUC7L, LUC7L2, LUC7L3, LUZP1, MACF1, MAD2L1, MAGOH, MAGT1, MAP1B, MAP1LC3B, MAP2K3, MAP4, MAP7D1, MAPKAPK2, MARS1, MAST4, MAT1A, MAT2A, MATR3, MBLAC2, MBOAT7, MCM3, MCM4, MCM5, MCM6, MCM7, MDH2, MDN1, MEN1, MEPCE, MFN1, MICOS13, MIGA2, MLF1, MLF2, MMS19, MOB2, MOGS, MOV10, MRM3, MRPL11, MRPL12, MRPL19, MRPL47, MRPL49, MRPL9, MRPS14, MRPS15, MRPS18B, MRPS2, MRPS22, MRPS23, MRPS26, MRPS27, MRPS28, MRPS31, MRPS34, MRPS35, MRPS6, MRPS9, MRTO4, MSN, MTA2, MTCH1, MTCH2, MTDH, MTPAP, MTREX, MTX1, MYBBP1A, MYEF2, MYH10, MYL12A, MYL6, MYO1B, MYO1C, NACA, NAP1L1, NAP1L4, NAPG, NARS1, NAT10, NCAPD2, NCAPD3, NCAPG, NCAPH, NCBP1, NCBP2, NCBP3, NCDN, NCKAP1L, NCLN, NCOA5, NDUFA10, NDUFA8, NDUFAF4, NDUFS8, NEDD8, NEK5, NELFB, NEMF, NFIA, NME2, NOC4L, NONO, NOP14, NOP16, NOP2, NPEPPS, NPM1, NPM3, NSDHL, NSF, NSUN2, NT5C2, NUCLEOLIN, NUDC, NUDT21, NUFIP2, NUP107, NUP153, NUP160, NUP188, NUP205, NUP62, NUP85, NUP93, NUSAP1, NUTM2F, OCIAD1, ODAD2, ODR4, OGT, OPA1, OR4A15, OS9, OSMR, P3H1, P4HB, PA2G4, PABPC1, PABPC3, PABPC4, PABPN1, PAICS, PAIP1, PAIP2, PARP1, PARP12, PBRM1, PCBP1, PCBP2, PCDHB12, PCNA, PCYT1A, PDCD6, PDHB, PDIA3, PDIA4, PDIA6, PDPN, PDS5A, PELO, PEX11B, PEX19, PEX3, PFKFB2, PFKFB3, PFKL, PFKM, PFKP, PFN1, PGAM1, PGAM5, PGK1, PGRMC1, PHAX, PHB1, PHB2, PHC2, PHF5A, PHF6, PHGDH, PKM, PLCD3, PLD3, PLEC, PLIN3, PLOD1, PLOD3, PMS1, PNKD, PNN, PNO1, POLE4, POLR1C, POLR2C, POLR2H, PON2, PPA1, PPFIBP1, PPIA, PPIB, PPIH, PPIL4, PPM1B, PPM1G, PPP1CB, PPP2CA, PPP2R1A, PPP2R1B, PPP2R2A, PPP2R5D, PPP6C, PPP6R3, PRAF2, PRC1, PRDX1, PRDX3, PRDX5, PRDX6, PRKACA, PRKAR1A, PRKDC, PRKRA, PRKRIP1, PRMT5, PRPF19, PRPF31, PRPF40A, PRPF8, PRPS1, PRPS2, PRPSAP1, PRPSAP2, PRSS1, PRSS35, PSIP1, PSMA1, PSMA4, PSMA5, PSMB2, PSMB6, PSMB7, PSMC1, PSMC2, PSMC3, PSMC4, PSMC5, PSMC6, PSMD1, PSMD11, PSMD12, PSMD13, PSMD14, PSMD2, PSMD3, PSMD4, PSMD6, PSMD7, PSMD8, PSME1, PSME2, PSME3, PTBP1, PTBP3, PTCD1, PTCD3, PTGES3, PTRH2, PUF60, PURA, PURB, PUS7, PVR, PWP1, PYGL, PYM1, QARS1, QKI, QPCTL, RAB10, RAB11A, RAB14, RAB18, RAB1A, RAB3D, RAB3IP, RAB5A, RAB5C, RAB9A, RAC1, RACK1, RAD23B, RALY, RAN, RANBP1, RANBP10, RANBP6, RAP1A, RAP1GDS1, RARS1, RARS2, RASGRP1, RASGRP4, RBBP4, RBBP7, RBBP8, RBM10, RBM17, RBM25, RBM3, RBM39, RBM4B, RBM8A, RBMS1, RBMX, RCC1, RCC2, RCN1, RCN2, RDX, RFC1, RFC3, RFC4, RFC5, RHOG, RIC8A, RIMOC1, RIMS1, RIOK1, RNPS1, ROCK1, RPL10, RPL10A, RPL10L, RPL11, RPL12, RPL13, RPL13A, RPL14, RPL15, RPL17, RPL18, RPL18A, RPL19, RPL21, RPL22, RPL23, RPL23A, RPL24, RPL26, RPL27, RPL27A, RPL28, RPL29, RPL3, RPL30, RPL31, RPL32, RPL34, RPL35, RPL35A, RPL36, RPL36A, RPL37, RPL37A, RPL38, RPL4, RPL5, RPL6, RPL7, RPL7A, RPL8, RPL9, RPLP0, RPLP1, RPLP2, RPN1, RPN2, RPS10, RPS11, RPS12, RPS13, RPS14, RPS15, RPS15A, RPS16, RPS17, RPS18, RPS19, RPS2, RPS20, RPS21, RPS23, RPS24, RPS25, RPS26, RPS27, RPS27A, RPS27L, RPS28, RPS29, RPS3, RPS3A, RPS4X, RPS4Y1, RPS5, RPS6, RPS7, RPS8, RPS9, RPSA, RRAS2, RRBP1, RSL1D1, RTCB, RTRAF, RUVBL1, RUVBL2, S100A1, S100A10, S100A11, S100A2, S100A4, S100A6, S100A7, S100A8, S100A9, SAAL1, SAE1, SAFB, SAFB2, SAMHD1, SAP18, SART3, SCAMP3, SCD, SCYL2, SDF2, SDF2L1, SDF4, SDHA, SEC31A, SEC61A1, SEC61B, SEC61G, SEC62, SEMA6C, SERBP1, SERPINE1, SERPINH1, SF1, SF3A2, SF3B1, SF3B2, SF3B3, SF3B4, SF3B5, SF3B6, SFPQ, SGTA, SHROOM3, SIKE1, SIL1, SKP1, SLC16A1, SLC16A3, SLC25A10, SLC25A11, SLC25A13, SLC25A24, SLC25A3, SLC25A5, SLC25A6, SLC2A1, SLC2A12, SLC39A7, SLC3A2, SLC7A5, SLC9C1, SMARCA4, SMARCA5, SMARCC1, SMC4, SMCHD1, SMU1, SND1, SNRNP200, SNRNP70, SNRPA, SNRPA1, SNRPB, SNRPB2, SNRPC, SNRPD1, SNRPD2, SNRPD3, SNRPE, SNRPF, SNRPG, SNW1, SPC24, SPEM1, SPIN1, SPINDOC, SPTAN1, SPTB, SPTBN1, SPTLC1, SPTLC2, SQOR, SQSTM1, SRBD1, SREK1, SRP14, SRP72, SRP9, SRPK1, SRPK2, SRPRB, SRRM1, SRRM2, SRRT, SRSF1, SRSF10, SRSF11, SRSF2, SRSF3, SRSF4, SRSF5, SRSF6, SRSF7, SRSF8, SRSF9, SSB, SSNA1, SSR1, SSR3, SSR4, SSRP1, ST13, ST3GAL4, STAT1, STAU1, STAU2, STEAP3, STIP1, STK38, STK38L, STOM, STRAP, STRBP, STRN, STUB1, SUB1, SUPT16H, SURF4, SYNCRIP, TAF15, TAF9, TAGLN2, TARBP1, TARDBP, TBC1D15, TBL2, TCF21, TCF25, TCOF1, TCP1, TECR, TESC, TFB1M, TFRC, THADA, THEM6, THOC2, THRAP3, TIMM17A, TIMM23, TIMM44, TIMM50, TJP1, TLN1, TMCO1, TMED1, TMED10, TMED2, TMED3, TMEM11, TMEM245, TMEM33, TMPO, TMSB10, TMSB4X, TMX3, TNPO1, TNPO2, TNPO3, TNRC18, TOMM22, TOMM40, TOP1, TOP2A, TOP2B, TP53, TPI1, TPM1, TPM2, TPM3, TPM4, TPP1, TPP2, TRA2A, TRA2B, TRAPPC14, TRAPPC2, TRAPPC3, TRAPPC5, TRAPPC6B, TRAPPC9, TRIM21, TRIM25, TRIM28, TRIM5, TRIP12, TRIP13, TRIR, TSC1, TSR1, TTC16, TTI1, TTN, TUBA1A, TUBA1B, TUBA1C, TUBA4A, TUBA8, TUBAL3, TUBB, TUBB2A, TUBB3, TUBB4A, TUBB4B, TUBB6, TUFM, TXN, TXNDC5, TYMS, U2AF1, U2AF2, U2SURP, UAP1, UBAP2L, UBE2M, UBR4, UBR5, UBTF, UBXN1, UCK2, UFL1, UGDH, UGGT1, UGGT2, UNC45A, UNG, UPF1, UPF3A, UQCC6, UQCR10, UQCRQ, USP10, USP15, USP22, USP9X, UTP15, UTP6, VARS1, VBP1, VCP, VDAC1, VDAC2, VGF, VIM, VPS18, WAPL, WDR26, WDR77, XPO1, XPO4, XPO5, XPO6, XPO7, XPOT, XRCC5, XRCC6, XRN2, YAP1, YBX1, YBX3, YTHDF1, YTHDF2, YWHAB, YWHAE, YWHAG, YWHAQ, YWHAZ, ZAP70, ZC3H15, ZCCHC2, ZDBF2, ZFP36L2, ZW10, ZWILCH

Column: pbio.3000970.s035.xlsx-SARS2-DEG-Symbol; pbio.3000970.s008.xlsx-Sheet1-Unnamed_1
Caption: We assembled 4 host gene/protein sets for SARS-CoV-2 (S1 and **S2**)  Five SARS-CoV-2 target datasets used in this study.(XLSX)  Click here for additional data file
Genes (242): ADAM8, ADRB2, ALDH3A1, ALOX15B, ANGPTL4, ASS1, ATG9B, BBOX1, BCL3, BID, BIK, BIRC3, BLNK, BMP2, BPGM, BST2, C1QTNF1, C1R, C1S, C3, CCDC24, CCL20, CD86, CDC42EP2, CDH10, CENPA, CFB, CHST2, CLCA2, COL8A1, CORO1A, COXFA4L3, CRCT1, CREG2, CSF2, CSF3, CSGALNACT1, CTSH, CXCL1, CXCL14, CXCL16, CXCL2, CXCL5, CXCL6, CXCL8, CYP27B1, CYP2B6, CYP4F3, CYRIA, DBP, DRAM1, DTD2, DUOX2, DUSP10, DUSP4, EDN1, EFCAB7, EFNA1, EGFL6, EHD1, EPHA4, EPSTI1, EXTL2, FAM167A, FEZ1, FGF1, FOSL1, FOXO1, G0S2, GBP5, GPNMB, GULP1, HBEGF, HCAR3, HELZ2, HEPHL1, HSD17B3, ICAM1, IER3, IFI35, IFI44, IFIH1, IFITM1, IFITM10, IFITM3, IKBKE, IL1B, IL32, IL36G, IL6, IL6R, IL7R, INHBA, IRAG2, IRAK2, IRAK3, IRF2BPL, IRF7, IRF9, ITGA5, ITGB3, KRT15, KRT23, KRT24, KRT6B, KRT75, LCA5, LGALS9, LIF, LTB, LY6D, MAF, MAFF, MAP3K8, MAP7D2, MCOLN3, MMP1, MMP10, MMP13, MN1, MRGPRX3, MUC21, MXRA5, MYEOV, MYLK, NANOS1, NCCRP1, NEDD9, NFKB2, NFKBIA, NFKBIZ, NID1, NR1D2, NRCAM, OAS1, OAS2, OAS3, OLFML2A, OSBP2, OTUB2, P2RY6, PADI3, PARP12, PARP9, PBX1, PCDH7, PDE5A, PDGFB, PDK4, PDZK1IP1, PGLYRP4, PHTF2, PI3, PLAT, PLAU, PLAUR, PLSCR1, POU2F2, PPARGC1A, PRDM1, PRELID2, PRKACB, PROS1, PRSS3, PTGS2, PTPRZ1, RAB15, RAB30, RBM20, RELB, RHCG, RHOF, RHOV, RND1, S100A12, S100A7, S100A8, S100A9, S100P, SAA2, SAMD9L, SAMHD1, SBNO2, SELENOP, SEMA3E, SERPINB1, SGPP2, SLAMF7, SLAMF9, SLC25A37, SLC6A14, SLF2, SLITRK6, SLPI, SOCS3, SOD2, SOX6, SPRR1A, SPRR2A, SPRR2D, SPRR2E, SPRY4, SPTLC3, STAT1, STAT5A, STC1, STON1, SYTL5, TCF4, TCIM, TCN1, TFCP2L1, TGM1, TGM2, THBD, TLCD1, TMEM171, TMT1A, TNC, TNF, TNFAIP2, TNFAIP3, TNFSF14, TNIP1, TP53INP1, TRIM47, TRIML2, TSC22D3, TUBA1A, TUBA1C, TUBB3, VAV3, VNN1, VTCN1, WNT7A, XDH, ZBED2, ZC3H12A, ZC3H12C, ZNF488, ZP3, ZSWIM4

Column: pbio.3000970.s035.xlsx-SARS2-DEP-Symbol; pbio.3000970.s008.xlsx-Sheet1-Unnamed_8
Caption: We assembled 4 host gene/protein sets for SARS-CoV-2 (S1 and **S2**)  Five SARS-CoV-2 target datasets used in this study.(XLSX)  Click here for additional data file
Genes (293): AAMP, ACAA2, ACTA1, AFP, AKAP12, ALDH1A1, ALDH1A2, ALDH4A1, ANXA13, ANXA2, APLP2, APOA1, APOA2, APOE, ARF3, ARFGAP2, ARPP19, ASGR1, ASNS, ATOX1, ATP1A1, ATP23, ATP5MK, ATP6V0A4, ATP6V1A, ATP6V1B2, ATP8B1, AURKA, BRD3, BRK1, BUB1B, CANX, CCAR2, CCDC47, CCK, CCNA2, CCT2, CD74, CDC42EP4, CDH1, CDHR2, CDS1, CDV3, CEBPA, CHLSN, CLINT1, CLTC, CNNM2, COLGALT1, COQ6, COXFA4, CPD, CST3, CTNND1, CTSA, CYFIP1, CYP51A1, DBI, DDX17, DDX19A, DECR1, DHCR7, DHFR, DHX9, DNAJB2, DPY30, DST, EDF1, EEF1B2, EGFR, ELAVL1, ELOB, ENO1, EPHA2, ERAP1, EXOG, FOSL2, GAK, GALK2, GANAB, GCNT3, GGCX, GJA9, GLG1, GPC3, GSTA2, H2AX, H3-3A, HACL2, HEXA, HIRIP3, HK2, HKDC1, HMCES, HMGB1, HMGB2, HMGCS1, HMGN2, HNRNPA2B1, HNRNPA3, HNRNPC, HNRNPH1, HNRNPH3, HNRNPK, HNRNPR, HPGD, HSP90B1, HSPA4, HSPA5, HSPA9, HSPD1, HTRA1, HYOU1, IARS2, IDH1, IDH2, IDH3B, IDI2, IGF1R, IGF2BP1, ISYNA1, ITGA6, ITGAV, JUNB, KIF1B, KRT1, KRT14, KRT18, KRT19, KRT2, KRT8, LAD1, LAMA3, LGALS2, LPGAT1, LPIN2, LRP2, LSS, LYPD3, MAPK1, MARCKS, MDH2, MET, MICOS13, MICU1, MICU2, MORF4L1, MRPL24, MRPS5, MRPS6, MRTFB, MTPN, MUC17, MVK, MYCBP, MYH10, MYL12B, NANS, NAP1L1, NDUFA7, NDUFB9, NEDD4, NEU1, NKAP, NME1, NOP10, NPC2, NPM1, NUCB2, NUSAP1, OAT, OCIAD1, OTUB1, P4HB, PABPC1, PAK1, PANK4, PDIA3, PDIA4, PEX11B, PGD, PGRMC1, PHPT1, PIN4, PLA2G2A, PLBD2, PLSCR1, PMVK, PNPT1, POLR2J, PPIB, PPM1G, PPP1CA, PPP3R1, PRPF3, PSAP, PSMA5, PSPH, PTBP1, PTK7, PWWP2A, RAB11FIP1, RAB6A, RANGAP1, RHBDD2, RHOA, RLIG1, RPL36A, RPS28, RPS6KA3, RRM1, RRM2, RTF2, S100P, SCD, SCO2, SDC4, SDCBP2, SDF4, SDHAF2, SELENOW, SEPTIN10, SERBP1, SFN, SGPL1, SHH, SLC12A4, SLC12A7, SLC15A1, SLC16A1, SLC25A5, SLC26A3, SLC39A14, SMARCA1, SNRPC, SNUPN, SON, SOX11, SP1, SPC25, SPCS3, SPINT1, SPINT2, SQOR, SRSF1, SSBP1, ST14, STMN1, TAPT1, TBC1D17, TBL2, TFAM, TFIP11, TFRC, TGFB1I1, TGFBRAP1, TIMM50, TIMM8B, TIMMDC1, TK1, TKT, TMBIM6, TMEM165, TMEM230, TMEM97, TMPO, TOM1, TPM3, TRADD, TRAPPC2L, TRIP6, TSFM, TSLIG3A, TSPYL1, TTR, TUBA1A, TUBA1C, TUBB6, UBE2C, UBE2D2, UBL5, UQCRB, USP11, VAPB, VDAC1, VPS35L, VTN, WIPI1, XRCC6, YBX1, YWHAB, YWHAZ, ZMPSTE24

Column: pbio.3000970.s035.xlsx-HCoV-PPI-Symbol; pbio.3000970.s008.xlsx-Sheet1-Unnamed_15
Caption: We assembled 4 host gene/protein sets for SARS-CoV-2 (S1 and **S2**)  Five SARS-CoV-2 target datasets used in this study.(XLSX)  Click here for additional data file
Genes (134): ABHD17A, ACBD5, ACE2, ACO2, ACTB, ANPEP, ANXA2, ARF1, ATF5, ATP6V1G1, BAG6, BCL2, BCL2A1, BCL2L1, BCL2L2, BTF3, CAMLG, CAV1, CD209, CD9, CEACAM1, CHEK2, CHMP2B, CHMP4B, CLEC4G, CLEC4M, COPB2, CTSL, DCTN2, DDAH2, DDX1, DDX5, DNAJB1, DPP4, EEF1A1, EIF3E, EIF3F, EIF3I, FGL2, FKBP1A, FLNA, FURIN, G3BP1, G3BP2, GBF1, GSK3A, GSK3B, HGS, HNRNPA1, HNRNPA2B1, HNRNPA3, HSPA9, HSPD1, IFITM1, IFITM2, IFITM3, IFTAP, IKBKB, IRF3, JUN, KIF11, KPNA2, KPNA4, KPNB1, LAS1L, MACROH2A2, MARK3, MCL1, MIF4GD, MKRN2, MKRN3, MT-CO2, MT-ND4L, NACA, NDUFA10, NMT1, NOMO3, NONO, NPM1, NUCLEOLIN, NUDCD1, PABPC1, PABPC4, PARP1, PFDN5, PHB1, PPIA, PPIG, PPIH, PPP1CA, PRKRA, PSMA2, PSMC2, PSMD1, PTBP1, RCAN3, RPL13A, RPL19, RPS20, RRM2, RSL24D1, RYBP, SCFD1, SERPING1, SFTPD, SGTA, SKP2, SMAD3, SNAP47, SNX9, SPECC1, SRP54, STAT3, STAT5A, STX5, SYNCRIP, TERF1, TFEB, TGFB1, TMPRSS11D, TMPRSS2, TPSAB1, TUBA4A, TUBB2A, TUBB4A, TUBB6, TWF2, UBE2I, VCP, VIM, VKORC1, XPO1, YKT6, ZCRB1

Column: pbio.3000970.s035.xlsx-SARS2-PPI-Symbol; pbio.3000970.s008.xlsx-Sheet1-Unnamed_22
Caption: We assembled 4 host gene/protein sets for SARS-CoV-2 (S1 and **S2**)  Five SARS-CoV-2 target datasets used in this study.(XLSX)  Click here for additional data file
Genes (332): AAR2, AASS, AATF, ABCC1, ACAD9, ACADM, ACSL3, ADAM9, ADAMTS1, AGPS, AKAP8, AKAP8L, AKAP9, ALG11, ALG5, ALG8, ANO6, AP2A2, AP2M1, AP3B1, ARF6, ARL6IP6, ATE1, ATP13A3, ATP1B1, ATP5MG, ATP6AP1, ATP6V1A, BAG5, BCKDK, BCS1L, BRD2, BRD4, BZW2, C1orf50, CCDC86, CDK5RAP2, CENPF, CEP112, CEP135, CEP250, CEP350, CEP43, CEP68, CHMP2A, CHPF, CHPF2, CISD3, CIT, CLCC1, CLIP4, CNTRL, COL6A1, COLGALT1, COMT, COQ8B, CRTC3, CSDE1, CSNK2A2, CSNK2B, CUL2, CWC27, CYB5B, CYB5R3, DCAF7, DCAKD, DCTPP1, DDX10, DDX21, DNAJC11, DNAJC19, DNMT1, DPH5, DPY19L1, ECSIT, EDEM3, EIF4E2, EIF4H, ELOB, ELOC, EMC1, ERC1, ERGIC1, ERLEC1, ERMP1, ERO1B, ERP44, ETFA, EXOSC2, EXOSC3, EXOSC5, EXOSC8, F2RL1, FAM162A, FAM8A1, FAR2, FASTKD5, FBLN5, FBN1, FBN2, FBXL12, FKBP10, FKBP15, FKBP7, FOXRED2, FYCO1, G3BP1, G3BP2, GCC1, GCC2, GDF15, GFER, GGCX, GGH, GHITM, GIGYF2, GLA, GNB1, GNG5, GOLGA2, GOLGA3, GOLGA7, GOLGB1, GORASP1, GPAA1, GPX1, GRIPAP1, GRPEL1, GTF2F2, HDAC2, HEATR3, HECTD1, HMOX1, HOOK1, HS2ST1, HS6ST2, HSBP1, HYOU1, IDE, IL17RA, IMPDH2, INHBE, INTS4, ITGB1, JAKMIP1, LARP1, LARP4B, LARP7, LMAN2, LOX, MAP7D1, MARK1, MARK2, MARK3, MAT2B, MDN1, MEPCE, MFGE8, MIB1, MIPOL1, MOGS, MOV10, MPHOSPH10, MRPS2, MRPS25, MRPS27, MRPS5, MTARC1, MTCH1, MYCBP2, NARS2, NAT14, NDFIP2, NDUFAF1, NDUFAF2, NDUFB9, NEK9, NEU1, NGDN, NGLY1, NHERF1, NIN, NINL, NLRX1, NOL10, NPC2, NPTX1, NSD2, NUP210, NUP214, NUP54, NUP58, NUP62, NUP88, NUP98, NUTF2, OS9, PABPC1, PABPC4, PCNT, PCSK6, PDE4DIP, PDZD11, PIGO, PIGS, PITRM1, PKP2, PLAT, PLD3, PLEKHA5, PLEKHF2, PLOD2, PMPCA, PMPCB, POFUT1, POGLUT2, POGLUT3, POLA1, POLA2, POR, PPIL3, PPT1, PRIM1, PRIM2, PRKACA, PRKAR2A, PRKAR2B, PRRC2B, PSMD8, PTBP2, PTGES2, PUSL1, PVR, QSOX2, RAB10, RAB14, RAB18, RAB1A, RAB2A, RAB5C, RAB7A, RAB8A, RAE1, RALA, RAP1GDS1, RBM28, RBM41, RBX1, RDX, REEP5, REEP6, RETREG3, RHOA, RIPK1, RNF41, RPL36, RRP9, RTN4, SAAL1, SBNO1, SCAP, SCARB1, SCCPDH, SDF2, SELENOS, SEPSECS, SIGMAR1, SIL1, SIRT5, SLC25A21, SLC27A2, SLC30A6, SLC30A7, SLC30A9, SLC44A2, SLU7, SMOC1, SNIP1, SPART, SRP19, SRP54, SRP72, STC2, STOM, STOML2, SUN2, TAPT1, TARS2, TBCA, TBK1, TBKBP1, TCF12, THTPA, TIMM10, TIMM10B, TIMM29, TIMM8B, TIMM9, TLE1, TLE3, TLE5, TM2D3, TMED5, TMEM39B, TMEM97, TOMM70, TOR1A, TOR1AIP1, TRIM59, TRMT1, TSLIG3A, TUBGCP2, TUBGCP3, TYSND1, UBAP2, UBAP2L, UBXN8, UGGT2, UPF1, USP13, USP54, VPS11, VPS39, WASHC4, WFS1, YIF1A, ZC3H18, ZC3H7A, ZDHHC5, ZNF318, ZNF503, ZYG11B

Column: pbio.3000970.s009.xlsx-node-label
Caption: interaction between COPD and COVID-19. The data underlying this figure can be found in **S9 Data**  S7 Fig data.(XLSX)  Click here for additional data file
Genes (53): A2M, ACTB, ADAM33, ADAMTS1, ANXA2, ATP6V1A, COL4A3, CSF2, CSNK2B, DDX5, DEFB1, DNAJB1, EIF3I, ELN, ERLEC1, ERP44, EXOSC8, FBLN5, FBN1, FBXL12, FKBP10, FKBP1A, GLA, GSK3B, HDAC2, HMOX1, HNRNPA1, HNRNPA2B1, HSPD1, ITGB1, JUN, KPNB1, LOX, MOV10, NMT1, NUCLEOLIN, OS9, PABPC1, PFDN5, PMPCA, PPIA, SERPINA1, SMAD3, SNAI1, SNIP1, STAT3, SYNCRIP, TERT, TGFB1, TMEM39B, UPF1, VCP, XPO1

Column: pbio.3000970.s003.xlsx-B_-_node-label
Caption: network-based relationships of the 64 diseases across the 6 categories to COVID-19 (Fig 4A; **S3 Data**)  Fig 4 data.(XLSX)  Click here for additional data file
Genes (22): ABCA3, CANX, EGFR, ELAVL1, ERAP1, FLAD1, HSPA5, IL6, IL6R, MAPK1, NEDD4, NKX2-1, NRXN1, PLSCR1, PTHLH, SDCBP2, SFTPC, SH3GL2, SP1, SPINT2, TK1, ZBTB16

Column: pbio.3000970.s003.xlsx-C_-_node-label
Caption: network-based relationships of the 64 diseases across the 6 categories to COVID-19 (Fig 4A; **S3 Data**)  Fig 4 data.(XLSX)  Click here for additional data file
Genes (33): ADAM10, ADAM17, ADAM9, BAG6, CAV1, CD9, CSDE1, CSNK2A2, EEF1A1, GOLGA2, HDAC2, IKBKB, IL6, IL6R, IL6ST, IRAK1, IRAK3, ITGB1, JUN, KPNB1, LBP, NFKBIZ, NONO, PHB1, PTHLH, SGTA, SH3GL2, SMAD3, STAT3, TLE5, UBE2I, XPO1, ZBTB16

Column: pbio.3000970.s005.xlsx-B_-_node-label; pbio.3000970.s005.xlsx-I-Unnamed_0
Caption: and single-cell RNA-Seq analysis using publicly available data [72]. As shown in Fig 6B (**S5 Data**)  Fig 6 data.(XLSX)  Click here for additional data file
Genes (78): AAR2, AGPS, AKAP8, AP2M1, ARF6, ATG16L1, CALCOCO2, CARD9, CEP250, CIT, CLEC2D, CSDE1, CSNK2A2, CTLA4, CUL2, CWC27, DCAF7, DLG5, DNAJC19, ECSIT, EDEM3, EED, EIF4E2, ELOB, ERC1, ETFA, FAM8A1, FOXP3, FYCO1, G3BP2, GFER, GHITM, GLI1, GNB1, HDAC2, HEATR3, HNF4A, IL16, KRT8, MSH2, NCF2, NELL1, NFKB1, NINL, NLRX1, NOD2, NOL10, NOS2, NUP54, NUP62, NUTF2, PABPC1, PIGS, PLAT, POGLUT2, POLA2, PRDM1, PRKAR2A, PTBP2, RAB10, RAB18, RAB8A, RAC1, RAP1GDS1, RBM41, RIPK1, SLC15A1, SMAD3, STOM, STOML2, TBKBP1, TIMM10B, TIMM9, TLE1, TLE3, TLE5, UPF1, XIAP

Column: pbio.3000970.s004.xlsx-A_-_node-label; pbio.3000970.s004.xlsx-B-Unnamed_0; pbio.3000970.s004.xlsx-B-Unnamed_11; pbio.3000970.s004.xlsx-B-Unnamed_23
Caption: compared to other cell types. The data underlying this figure can be found in **S4 Data**  Fig 5 data.(XLSX)  Click here for additional data file
Genes (51): ADRB2, ALOX5, ATG5, BID, CCL7, CD86, CFTR, CSF1R, CTLA4, CXCL1, CXCL5, CXCL8, EHD1, FEZ1, IFIH1, IKBKE, IL1B, IL6, IL6R, IL7R, IRAK2, IRAK3, IRF9, ITGA5, MAP3K1, MMP1, MMP9, NEDD9, NFKB2, NFKBIA, NFKBIZ, NOD1, NOS1, ORMDL3, PLA2G4A, PROS1, PTGS2, RELB, SOCS3, SPRY4, STAT1, STAT5A, STAT6, TGM2, TLR2, TNC, TNF, TNIP1, TSLP, TUFM, ZPBP2
